Gene lists read by software from the paper's tables and supplementary files (Rummagene). Names were converted to human gene symbols, whatever the organism studied; row order is not kept.

Genes (451): A4GALT, ABCA5, ABCA6, ABCC6, ABCF1, ABO, ACAD11, ACD, ACO1, ACVRL1, ADAM15, ADAMTS13, AFF1, AGER, AGFG2, AHRR, AK1, AKAP10, AKR1A1, AKR1C4, ALDH2, AMPD3, ANAPC1, ANK1, ANKRD11, AP3D1, ARHGAP10, ARHGAP27, ARHGEF15, ARHGEF3, ARHGEF40, ARID1B, ARL17A, ARL17B, ASCC2, ASCL3, ASXL2, ATAT1, ATP13A2, ATP2B4, ATP5PO, ATP6V1G2, ATP8B1, ATXN2, BAG6, BCAS3, BCL2L13, BRD2, BSN, BTN1A1, BTN2A1, BTN2A2, BTN3A1, BTN3A2, C11orf16, C4orf36, C6orf136, C6orf15, C6orf47, C9orf43, CARMIL1, CATSPER2, CBFA2T3, CCDC17, CCDC63, CCHCR1, CD68, CDH15, CDSN, CEP104, CEP164, CES4A, CHAF1A, CIMIP4, CLCNKB, CLDN14, COBLL1, COL26A1, CSHL1, CTBP2, CTCFL, CTRL, CTU2, CUX2, CYP27A1, CYP2A7, DCDC1, DDR1, DENND2B, DHX38, DNAH2, DNAJC13, DNM3, DOT1L, DPEP1, DUS2, EFCAB5, EFNA3, EGFL8, EGLN1, EGLN2, ELMO3, EPB41, EPB41L5, EPO, ERBB2, ESR2, EXOC3, EXOC3L1, FAM131C, FAM47E, FANCA, FBLN1, FBXL20, FBXO21, FBXO24, FCGR2A, FCGR3A, FCGR3B, FCGRT, FGF5, FGFR4, FKBP1B, FLVCR1, FRMD5, FTSJ3, FUT2, GALNT2, GANC, GLIS3, GLYCTK, GMDS, GMPR, GNB2, GNL3, GOSR2, GPANK1, GPATCH2L, GPRC5A, GPX1, GPX6, GRAMD2A, GSTA2, GYPC, GYS2, H1-1, H1-6, H1-7, H2BC13, H4C7, HBQ1, HBS1L, HCN3, HEATR4, HEG1, HFE, HK1, HLA-A, HLA-B, HLA-C, HLA-DQA1, HLA-DQA2, HLA-DQB1, HLA-DRB1, HLA-DRB5, HLA-E, HLA-F, HMGA1, HNF1A, HNF4A, HOXB1, HOXB3, HOXD11, HSPA1L, HSPA6, IER3, IER5L, IL2RB, ILDR1, ILKAP, ING5, INHBC, INS-IGF2, IQCB1, IRAG1, IRS2, ITIH1, ITIH3, ITIH4, KANSL1, KCNN4, KCTD17, KDM6B, KLC4, KLF7, KLHL27, KLHL29, KRTCAP2, L3MBTL3, LCMT2, LINC02210-CRHR1, LIPC, LMAN1L, LMTK2, LRCH4, LRRC37A, LRRC37A2, LTA, LTBP4, LYLDT1, MAP1A, MAP4K5, MAPDA, MAPT, MAST2, MBLAC1, MC1R, MCCD1, MDC1, MICA, MICB, MIDEAS, MITF, MOG, MPDU1, MPIG6B, MRPL33, MST1, MST1R, MTERF1, MTX1, MUC12, MUC17, MUC21, MUC22, MUCL3, MYH9, NAA25, NASP, NAT8, NCAN, NCOA7, NDUFAF6, NEK4, NFKBIL1, NHERF2, NKAPL, NOTCH4, NPRL3, NRIP1, NRN1L, NSF, NT5DC2, NYAP1, OBP2B, ODF4, OR10AD1, OR10C1, OR10Z1, OR12D2, OR12D3, OR14J1, OR2B2, OR2B3, OR2B6, OR2J2, OR2J3, OR6Y1, OSMR, PABPN1L, PADI2, PARVB, PBRM1, PCOLCE, PDE7B, PFAS, PFKL, PFKM, PGBD1, PHETA1, PHGDH, PIEZO1, PIGC, PIK3R3, PILRA, PKLR, PKM, PLIN4, PLPPR3, PNPLA3, POLR1H, POM121L2, POMP, POU5F1, PPARG, PPIP5K1, PPP1R18, PPT2, PRKAG2, PRKCE, PROX1, PRRC2A, PRRG2, PRSS16, PSD4, PSMB8, PSMB9, PSMC5, PSORS1C1, PSORS1C2, PTBP3, PTPN13, PTPN2, PVRIG, PXK, R3HDM2, RGS14, RGS3, RIPOR1, RIPOR3, RNF123, RNF222, RNF39, RNF43, RREB1, RSPO3, RUNX1, SALL1, SAMM50, SAPCD1, SBF2, SCAF11, SCAND3, SFTA2, SH2B3, SH3GL1, SHBG, SHC1, SHLD2, SHROOM3, SIM2, SKIC2, SLC12A4, SLC15A2, SLC17A1, SLC17A2, SLC17A3, SLC17A4, SLC35G6, SLC39A8, SLC4A1, SLC7A6OS, SLC9A5, SMAD6, SMAD7, SMIM1, SMPD3, SPCS1, SPECC1, SPEN, SPPL2C, SPRTN, SPTA1, SRGN, SRRT, SSR1, STAB1, STARD13, STARD3, STH, STK36, STKLD1, SURF2, SURF6, SUSD1, SZT2, TAP2, TCF19, TFCP2L1, TFR2, TFRC, TIE1, TM6SF2, TMC6, TMEM116, TMEM176B, TMEM253, TMPRSS6, TNFSF13, TNXB, TP53BP1, TP53INP1, TPD52L3, TRAFD1, TRIM27, TRIM31, TRIM4, TRIM58, TRIP6, TRMT61A, TRPS1, TRRAP, TSBP1, TSPAN32, TST, TTC1, TTC28, TTLL4, TUBB1, TUBD1, UBD, UBE2Q2, UBXN2A, UBXN6, UGT8, ULK3, ULK4, VARS2, VEGFA, VLDLR, VMP1, VWA7, WBP1L, WHR1, WNT3, WNT7B, WNT9B, XBP1, XPO5, ZAN, ZBTB38, ZBTB4, ZC3H4, ZC3HC1, ZCWPW1, ZFP57, ZKSCAN1, ZKSCAN3, ZKSCAN4, ZNF106, ZNF142, ZNF184, ZNF3, ZNF322, ZNF443, ZNF641, ZSCAN12, ZSCAN26, ZSCAN29, ZSCAN31, ZYG11A
Column: 42003_2020_921_MOESM2_ESM.xlsx-Supplementary_Data_1-Unnamed_4
Caption: Supplementary Data

Genes (96): A4GALT, ABCA6, ABO, ACVRL1, AFF1, AGAP4, AK1, ALDH2, ATP2B4, BCAS3, BCL11A, BICC1, BPGM, BYSL, CLDN14, DCDC1, DNAH2, DNM3, DOT1L, EGLN1, EGLN2, EPO, ESR2, EXOC3, FAM234A, FBLN1, FCGR3B, GLIS3, GMDS, GMPR, GNB2, GPRC5A, HBD, HEATR4, HFE, HK1, HLA-A, HLA-C, HNF1A, KCNN4, KLF7, KLHL29, LIPC, MAP1A, MARCHF8, MITF, MTX1, NASP, NPRL3, NT5DC2, NYAP1, PFAS, PFKM, PIEZO1, PLCG1, PNPLA3, POMP, PPARG, PRKAG2, PRKCE, PROX1, PSD4, PXK, RCL1, RGS14, RSPO3, SBF2, SCO2, SH2B3, SHROOM3, SIM2, SLC12A7, SMAD7, SMIM1, SPRTN, TFCP2L1, TFR2, THRB, TMEM79, TMPRSS6, TP53INP1, TRIM58, TRPS1, UBE2Q2, UGT2A3, UGT8, UVRAG, VAV2, VEGFA, VMP1, WNT7B, ZAN, ZC3H4, ZCWPW1, ZNF12, ZNF641
Column: 42003_2020_921_MOESM2_ESM.xlsx-Supplementary_Data_2-Unnamed_2
Caption: Supplementary Data

Genes (13): ACO1, AMPD3, EGLN2, EPO, FCGRT, MITF, NHERF2, PFKL, PIEZO1, PKLR, SH2B3, TFR2, TMPRSS6
Column: 42003_2020_921_MOESM2_ESM.xlsx-Supplementary_Data_3-Unnamed_4
Caption: Supplementary Data

Paper: PMC7181819
